Source: Rummagene, which extracts columns of genes from supplementary tables. Genes are given as human symbols even where the study used another organism, and not in the table's order.

Genes (5): BAG6, C3, C2, DIO2, PRB3
Column: fmicb-11-591478.nxml--Samples
Caption: with 624–8,068 bp in length, which shared 94.4–99.4% nucleotide identity to the referenced strains (**Table 2**)  Information of assembled contigs of JEVC1C2C3D2E1F1G1G2G3

Paper: PMC7898981
